Paper: PMC6467265
Source: Rummagene, which extracts columns of genes from supplementary tables. Genes are given as human symbols even where the study used another organism, and not in the table's order.

Column: v1.xml-Table_1-Component
Genes (9): ATP5MK, C1QBP, MICU2, MRM2, MRPS2, MRPS34, MSTO1, SLC25A21, SLC25A24

Column: v1.xml-Table_2-Component
Genes (10): FBXL4, ISCA2, LYRM7, MICU1, NDUFA9, NDUFAF4, PNPLA8, SCO2, SERAC1, TK2
